Paper: PMC9454849
Gene lists read by software from the paper's tables and supplementary files (Rummagene). Names were converted to human gene symbols, whatever the organism studied; row order is not kept.

Column: cells-11-02629.nxml--Gene_Name
Caption: miR-155-5p, miR-3690, miR-187-5p, miR-187-3p, miR-592, and miR-549a-3p, and eight interactions between them (Figure 5E; **Table 4**)  Overlapping genes between predicted targets of top 9 upregulated miRs and top 50 negatively enriched genes in GSEAFERMT1SLC36A2GPM6Bhsa-miR-155-5phsa-miR-3690CCNI2MCTP2GUCY1A2
Genes (6): CCNI2, FERMT1, GPM6B, GUCY1A2, MCTP2, SLC36A2
